Paper: PMC12145433
Gene lists read by software from the paper's tables and supplementary files (Rummagene). Names were converted to human gene symbols, whatever the organism studied; row order is not kept.

Column: 41531_2025_989_MOESM1_ESM.pdf-0-Associated_with
Genes (15): ATP1A3, ATP6AP2, ATP7B, ATXN2, COASY, COMT, COQ2, DCTN1, EIF4G1, FA2H, FTL, FUS, GIGYF2, GLB1, GNAL

Column: 41531_2025_989_MOESM1_ESM.pdf-0-Gene
Genes (18): ANKK1, ATP13A2, C19orf12, CHCHD2, CP, DNAJC13, DNAJC6, FBXO7, LRRK2, PANK2, PARK7, PINK1, PLA2G6, PRKN, SNCA, SYNJ1, VPS13C, VPS35

Column: 41531_2025_989_MOESM1_ESM.pdf-1-HTRA2
Genes (26): GBA1, ISG15, LMNB1, NR4A2, OPA1, PDGFB, PDGFRB, PRKRA, PSEN1, PTS, QDPR, RAB29, RAB39B, SLC20A2, SLC30A10, SLC6A3, SPG11, SPR, TAF1, TENM4, TH, TMEM230, UCHL1, WDR45, XPR1, ZFYVE26

Column: 41531_2025_989_MOESM1_ESM.pdf-5-Gene
Genes (20): APP, ATP6AP2, CLN6, CNBP, CYP27A1, DMPK, GRN, ITM2B, LRRK2, NPC1, NPC2, PANK2, PRKN, PRNP, PSEN1, PSEN2, SLC17A5, SLC9A6, SNCA, TARDBP
